Paper: PMC7720616 (part 1 of 5)
Gene lists read by software from the paper's tables and supplementary files (Rummagene). Names were converted to human gene symbols, whatever the organism studied; row order is not kept.

Column: 13059_2020_2210_MOESM5_ESM.xlsx-Table_S28-Unnamed_6
Caption: analysis revealed that B cells exhibited distinct gene profiles from plasma cells (Additional file **5**)  Additional file 5: Table S28. List of marker information for each subpopulation of B and plasma cells in AHCA dataset, related to Fig. 3. Table S29. List of TFs information for each B and plasma cells subpopulation in AHCA dataset, related to Fig. 3. Table S30. List of marker information for each subpopulation of B and plasma cells in HCL dataset, related to Fig. 3. Table S31. List of TFs information for each subpopulation of B and plasma cells in HCL dataset, related to Fig. 3. Table S32. Detailed information of BCR repertoire, related to Fig. 3
Genes (1809): ABCA1 ABCB9 ABHD5 ABHD6 ABRACL ACADVL ACAT1 ACO2 ACP1 ACSS1 ACTB ACTG1 ADAM28 ADD3 ADGRE5 ADI1 ADIPOR1 ADK ADRM1 ADSL AFF3 AFTPH AGPAT5 AHCY AHNAK AIM2 AK2 AKR1A1 AKR1B1 ALDOA ALG13 ALG3 ALG5 ALOX5 ALOX5AP ALYREF AMD1 ANAPC11 ANAPC15 ANAPC16 ANAPC5 ANKRD13A ANKRD28 ANKRD33B ANKRD37 ANKRD49 ANP32B ANP32E ANXA2 ANXA2R ANXA5 ANXA6 AP2M1 AP2S1 APLP2 APOBEC3B APOBEC3G APRT AQP3 AREG ARF1 ARF4 ARFGAP3 ARGLU1 ARHGAP11A ARHGAP17 ARHGAP25 ARHGAP9 ARHGDIA ARHGDIB ARID3A ARID4A ARID5A ARID5B ARL2 ARL4A ARL4D ARL5A ARL6IP1 ARL6IP4 ARL6IP5 ARMCX3 ARPC1B ARPC2 ARPC3 ARPC5 ARPC5L ARRDC2 ARSA ASF1B ASPM ATAD2 ATAD3A ATAD5 ATF3 ATF5 ATF6B ATOX1 ATP1B3 ATP2B1 ATP5F1A ATP5F1B ATP5F1C ATP5F1D ATP5F1E ATP5IF1 ATP5MC1 ATP5MC2 ATP5MC3 ATP5ME ATP5MF ATP5MG ATP5MJ ATP5MK ATP5PB ATP5PD ATP5PF ATP6V0B ATP6V0C ATP6V0E1 ATP6V1F ATRAID ATXN1 AUP1 AURKAIP1 AURKB B2M B4GALT3 B9D1 BACH1 BACH2 BAG1 BAK1 BANF1 BANK1 BAX BBC3 BBLN BCAS4 BCKDK BCL11A BCL2A1 BCL2L11 BCL2L12 BET1L BID BIK BIRC3 BIRC5 BLK BLOC1S1 BMP8B BOLA3 BRCA1 BRD2 BRI3BP BRK1 BSCL2 BSG BST2 BTF3 BTG1 BTG2 BTLA BUB1 C11orf98 C12orf75 C19orf53 C1QBP C1orf162 C9orf72 CACYBP CADM1 CALCOCO1 CALHM6 CALM1 CALM2 CALM3 CALR CALU CAMK2D CAMTA1 CANX CAP1 CAPG CAPN2 CARD16 CARHSP1 CASP3 CAST CAV1 CBX3 CCDC107 CCDC124 CCDC167 CCDC50 CCDC69 CCDC88A CCL4 CCNA2 CCNB1 CCNB2 CCNC CCND2 CCNG2 CCPG1 CCR10 CCR2 CCR6 CCR7 CCS CCT2 CCT3 CCT4 CCT5 CCT6A CCT7 CCT8 CD180 CD200 CD22 CD24 CD27 CD320 CD37 CD38 CD40 CD44 CD48 CD52 CD55 CD59 CD63 CD69 CD70 CD72 CD74 CD79A CD79B CD82 CD83 CD84 CD86 CD99 CDC20 CDC25B CDC37 CDC42 CDC45 CDC6 CDCA2 CDCA3 CDCA5 CDCA7L CDK1 CDK14 CDK2AP2 CDK4 CDK6 CDKN1A CDKN1B CDKN2A CDKN2D CDKN3 CDT1 CDV3 CELF2 CEMIP2 CENPA CENPE CENPF CENPM CENPN CENPU CENPW CEP128 CEP55 CFL2 CFLAR CHAC2 CHAF1A CHCHD1 CHCHD10 CHCHD2 CHD1 CHEK1 CHI3L2 CHID1 CHLSN CHMP1B CHMP4B CHMP7 CHPF CHPT1 CHST12 CHST2 CIAO2A CIAO2B CIB1 CIBAR2 CIITA CISD1 CISD2 CITED2 CKAP4 CKLF CKS1B CKS2 CLEC17A CLEC2B CLEC2D CLIC1 CLIC4 CLINT1 CLNS1A CLPP CLPTM1L CLSPN CLTA CLTB CMTM6 CMTM7 CNPY3 COA3 COL19A1 COL9A3 COMMD1 COMTD1 COPB2 COPE COPG1 COPS9 COPZ1 CORO1A CORO1B COTL1 COX17 COX5A COX5B COX6A1 COX6B1 COX6C COX7A2 COX7A2L COX7B COX8A COXFA4 CPEB4 CPNE5 CR2 CREB3L2 CRELD2 CREM CRIP1 CSGALNACT1 CSKMT CSNK1E CSNK2B CSRNP1 CSRP1 CSTB CTNNAL1 CTSC CTSD CTSH CTSS CTSW CUTA CXCR4 CXCR5 CXXC5 CYB561A3 CYBA CYBC1 CYC1 CYCS CYRIA CYSLTR1 CYSTM1 CYTH4 CYTIP DAD1 DAP DAPP1 DAZAP1 DAZAP2 DBI DBNL DCAF7 DCK DCPS DCUN1D5 DCXR DDAH2 DDIT3 DDIT4 DDOST DDX17 DDX21 DDX24 DDX39A DDX3X DDX5 DECR1 DEFA3 DEPDC1B DERL1 DERL2 DERL3 DESI1 DGKD DHFR DIAPH3 DLGAP5 DNAAF1 DNAJA1 DNAJB1 DNAJB11 DNAJB4 DNAJB9 DNAJC1 DNAJC15 DNAJC3 DNAJC9 DNASE1L3 DNM2 DNMT1 DNPH1 DOCK8 DONSON DPEP1 DPM2 DSTN DTL DTYMK DUSP1 DUSP2 DUSP4 DUSP5 DUT DYNC2I2 DYNLL1 DYNLRB1 DYNLT1 E2F2 EAF2 EBF1 EBNA1BP2 EBP EBPL ECHS1 EDEM1 EDEM2 EDF1 EEF1A1 EEF1B2 EEF1E1 EEF1G EEF2 EGR1 EGR2 EGR3 EHMT1 EI24 EIF1 EIF1AX EIF1AY EIF1B EIF2AK4 EIF2S1 EIF2S2 EIF2S3 EIF3A EIF3I EIF4A1 EIF4A3 EIF4EBP1 EIF4G1 EIF5A EIF5B ELAVL1 ELF1 ELL2 ELOB ELOC ELOVL5 EMC4 EMC6 EMC7 EMD EML4 EMP3 ENO1 ENSA ENTPD1 EPC1 EPRS1 ERAP2 ERF ERGIC2 ERGIC3 ERH ERLEC1 ERN1 ERO1A ERP29 ESR2 ETFA ETFB ETS1 EVI2B EVL EZH2 EZR FABP5 FAM107B FAM174A FAM174C FBH1 FBL FBXO5 FBXW7 FCER2 FCMR FCRL1 FCRL2 FCRL3 FCRL5 FCRLA FDPS FDX1 FEN1 FGD2 FGR FH FIS1 FKBP11 FKBP14 FKBP1A FKBP2 FLI1 FNBP1 FNDC3A FNDC3B FOS FOSB FOXM1 FOXO1 FOXP1 FTH1 FTL FTSJ1 FUCA2 FUNDC2 FUS FUT8 FXN FYTTD1 GAB1 GADD45B GADD45G GADD45GIP1 GALNT2 GANAB GAPDH GAPT GAS6 GCSH GDI2 GET3 GGCT GGH GHITM GINS2 GLA GLCCI1 GLIPR1 GLOD4 GLRX GLRX5 GMDS GMFG GMNN GMPPA GMPPB GNA13 GNB5 GNG2 GNG5 GNL3 GOLPH3 GORASP2 GOT2 GPAA1 GPI GPR15 GPR18 GPR183 GPS1 GPSM3 GPX4 GRK6 GRN GSPT1 GSTK1 GSTP1 GTF2A2 GTF3A GTF3C6 GTSE1 GUK1 GUSB GYG1 GYPC H1-10 H1-2 H1-3 H1-4 H1-5 H2AC11 H2AC13 H2AC14 H2AC17 H2AC19 H2AC6 H2AC8 H2AJ H2AX H2AZ1 H2AZ2 H2BC11 H2BC15 H3-3A H3-3B H3C8 H4C2 H4C3 HADH HAX1 HCK HDAC9 HDGF HDLBP HEBP2 HELLS HERPUD1 HERPUD2 HES1 HES4 HEXB HEXIM1 HHEX HIF1A HIGD1A HIGD2A HINT1 HIPK2 HLA-A HLA-B HLA-C HLA-DMA HLA-DMB HLA-DOA HLA-DOB HLA-DPA1 HLA-DPB1 HLA-DQA1 HLA-DQB1 HLA-DRA HLA-DRB1 HLA-DRB5 HLA-E HLA-F HM13 HMBS HMCES HMGA1 HMGB1 HMGB2 HMGB3 HMGN1 HMGN2 HMGN3 HMMR HNRNPA2B1 HNRNPA3 HNRNPAB HNRNPD HNRNPDL HNRNPK HNRNPL HNRNPUL1 HPGD HSBP1 HSD17B10 HSP90AB1 HSP90B1 HSPA13 HSPA1A HSPA1B HSPA2 HSPA5 HSPA8 HSPB1 HSPD1 HSPE1 HVCN1 HYOU1 ICAM1 ICAM2 ID3 IDH2 IDI1 IDS IER2 IER3IP1 IER5 IFI16 IFI27L1 IFI30 IFI6 IFITM2 IFNAR1 IFNAR2 IFNGR1 IGF1 IGLL5 IKZF1 IKZF3 IL2RG IL4R IL6R IMP4 IMPDH1 INPP5D INSIG1 INTS6 IPO5 IQGAP2 IRAG2 IRF2BPL IRF4 IRF8 ISCU ISG15 ISG20 ISOC2 ITGA6 ITGAE ITGB1 ITGB1BP1 ITGB2 ITGB7 ITM2C ITPR1 ITPR2 IVNS1ABP JCHAIN JMJD1C JPT1 JSRP1 JTB JUN JUNB JUND KCNK6 KDELR1 KDELR2 KDM6B KIAA0040 KIF11 KIF20B KIF22 KLF10 KLF13 KLF2 KLF6 KLF9 KLHL14 KLK1 KMT2E KNL1 KPNA2 KRAS KRT10 KRTCAP2 KYNU LAMTOR2 LAMTOR4 LAMTOR5 LAP3 LAPTM5 LAT2 LAX1 LBH LCN8 LDHA LDHB LDLRAD4 LENG8 LGALS1 LGMN LILRA4 LILRB1 LIMD2 LIME1 LIMS1 LITAF LMAN1 LMAN2 LMNA LMNB1 LMNB2 LMO4 LOC102724971 LPCAT1 LPIN1 LRPAP1 LRR1 LRRC59 LRRFIP1 LSM1 LSM10 LSM2 LSM3 LSM4 LSM5 LSM6 LSM7 LSP1 LTAP1 LTB LUC7L3 LY6E LY9 LY96 LYN LYPLAL1 LYRM4 MACROH2A1 MAD2L1 MAN1A1 MAN1A2 MANEA MANF MAP1LC3B MAP2K2 MAP3K8 MAPK1IP1L MAPK8IP3 MAPKAPK2 MARF1 MAT2A MBD4 MBNL2 MBTPS1 MCL1 MCM10 MCM2 MCM3 MCM4 MCM5 MCM6 MCM7 MCTP2 MCTS1 MCUR1 MDH2 MDM4 MEAF6 MED10 MEF2B MEF2C MEI1 MESD METTL26 METTL8 MGAT1 MGAT4A MICOS10 MIDN MIEN1 MIF MKI67 MLEC MMADHC MNDA MOB4 MORF4L1 MORF4L2 MPC1 MPC2 MPST MRPL11 MRPL12 MRPL13 MRPL14 MRPL15 MRPL16 MRPL17 MRPL19 MRPL20 MRPL22 MRPL23 MRPL27 MRPL28 MRPL3 MRPL34 MRPL35 MRPL37 MRPL38 MRPL4 MRPL40 MRPL41 MRPL43 MRPL51 MRPL52 MRPL53 MRPL54 MRPL55 MRPL57 MRPL58 MRPS11 MRPS12 MRPS14 MRPS15 MRPS16 MRPS18C MRPS21 MRPS24 MRPS33 MRPS34 MRPS5 MRPS7 MS4A1 MT-ATP6 MT-CO3 MT-ND6 MT1E MT1F MT1X MT2A MTCH2 MTDH MTFP1 MTHFD2 MTMR6 MTPN MTSS1 MX1 MYADM MYBL2 MYC MYCBP MYDGF MYL12A MYL12B MYL6B MYLIP MYO1G MZB1 MZT2A MZT2B N4BP2L2 NAA10 NAA38 NABP1 NABP2 NACA NANS NASP NAXE NBPF14 NBPF26 NCAPD2 NCAPG NCAPH NCF1 NCLN NCOR2 NDUFA1 NDUFA11 NDUFA12 NDUFA13 NDUFA2 NDUFA3 NDUFA6 NDUFA7 NDUFA8 NDUFAB1 NDUFAF3 NDUFAF8 NDUFB1 NDUFB10 NDUFB11 NDUFB2 NDUFB3 NDUFB4 NDUFB6 NDUFB7 NDUFB8 NDUFB9 NDUFC1 NDUFC2 NDUFS3 NDUFS5 NDUFS6 NDUFS7 NDUFS8 NDUFV1 NDUFV2 NEDD8 NENF NET1 NEU1 NFE2L2 NFKB1 NFKBIA NFKBID NHERF1 NHP2 NIBAN3 NICOL1 NIN NINJ1 NIP7 NME1 NME2 NME3 NMRK1 NOL7 NOP10 NOPCHAP1 NPM1 NR1H2 NR4A1 NR4A2 NR4A3 NRDC NSD2 NT5C NUCB1 NUCB2 NUDT1 NUDT21 NUDT22 NUDT5 NUF2 NUFIP2 NUGGC NUP58 NUS1 NUSAP1 NUTF2 NXF1 NXPE3 ODC1 OGFOD3 OGT OPTN ORC6 OS9 OSBPL3 OST4 OSTC OTUB1 OXCT1 OXLD1 P4HB PA2G4 PABPC1 PABPC4 PAFAH1B3 PAICS PAPSS1 PARK7 PARM1 PARP1 PARP15 PARPBP PAX5 PBK PBXIP1 PCBP1 PCDH9 PCLAF PCNA PDAP1 PDCD2 PDCD5 PDE4B PDHA1 PDIA3 PDIA4 PDIA5 PDIA6 PDK1 PDXK PEBP1 PECAM1 PELI1 PET100 PFKFB3 PGAM1 PGK1 PGLS PGM3 PGP PHB1 PHF19 PHF20 PHGDH PHLDA2 PIAS1 PIGK PIGT PIK3CG PIK3IP1 PIKFYVE PIM1 PIM2 PIN1 PKIG PKM PKMYT1 PLAC8 PLD3 PLEK PLEKHA2 PLEKHF2 PLK1 PLK2 PLK3 PLP2 PLPP5 PLXNC1 PMAIP1 PMVK PNISR PNPLA2 PNRC1 POLD2 POLD4 POLDIP2 POLE3 POLM POLR1F POLR2A POLR2D POLR2E POLR2I POLR2J POLR2L POMP POP5 POP7 POU2AF1 POU2F2 PPA1 PPCDC PPCS PPDPF PPIA PPIB PPM1G PPP1CA PPP1CB PPP1R10 PPP1R11 PPP1R14A PPP1R14B PPP1R15A PPP1R18 PPP2R1A PPP3CC PPP4C PRADC1 PRC1 PRDM1 PRDM2 PRDM4 PRDX1 PRDX2 PRDX3 PRDX4 PRDX5 PRDX6 PREB PRELID1 PRKACB PRKCB PRKDC PRMT9 PRNP PRR13 PRXL2C PSAP PSMA2 PSMA3 PSMA4 PSMA5 PSMA6 PSMA7 PSMB1 PSMB10 PSMB2 PSMB3 PSMB5 PSMB6 PSMB7 PSMB8 PSMB9 PSMC3 PSMC5 PSMD1 PSMD11 PSMD14 PSMD2 PSMD3 PSMD4 PSMD7 PSMD8 PSMD9 PSME1 PSME2 PTCH2 PTGER4 PTGES3 PTMA PTP4A2 PTP4A3 PTPMT1 PTPN1 PTPN18 PTPN22 PTPN6 PTPRC PTPRCAP PTTG1 PWP1 PXK PXMP2 QRSL1 RAB11FIP1 RAB30 RAB5IF RAB8A RABAC1 RABGAP1L RABL6 RAC1 RAC2 RACK1 RAD23A RAD51AP1 RAD51C RALGPS2 RALY RAN RANBP1 RANBP2 RAP1B RAPGEF1 RASD1 RASGEF1B RASGRP2 RASGRP3 RASSF6 RBBP4 RBBP8 RBIS RBKS RBM17 RBM38 RBM8A RBX1 RCSD1 REEP5 REL RELB RER1 REXO2 RFC4 RFTN1 RGCC RGS1 RGS10 RGS16 RGS19 RGS2 RHBDD1 RHEB RHEX RHOA RHOB RHOG RHOH RILPL2 RIN3 RIPOR2 RNASE6 RNASEH1 RNASEH2A RNASEH2C RNF139 RNF181 RNF213 RNGTT RNMT ROMO1 RPA2 RPA3 RPL11 RPL12 RPL13A RPL14 RPL17 RPL22L1 RPL23 RPL23A RPL24 RPL26 RPL26L1 RPL27 RPL27A RPL28 RPL29 RPL3 RPL31 RPL34 RPL35 RPL35A RPL36 RPL36A RPL36AL RPL37 RPL39 RPL4 RPL5 RPL7 RPL7A RPLP0 RPN1 RPN2 RPS12 RPS14 RPS15 RPS17 RPS18 RPS19 RPS19BP1 RPS2 RPS20 RPS21 RPS24 RPS27 RPS27L RPS28 RPS29 RPS3 RPS4X RPS6 RPS6KB2 RPS8 RPS9 RPSA RRBP1 RRM1 RRM2 RRP7A RSRP1 RTN3 RTRAF RUBCNL RUVBL2 RWDD1 S100A10 S100A11 S100A4 S100A6 S1PR1 S1PR4 SAE1 SAMD7 SAMD9 SAMSN1 SAP18 SAR1A SAR1B SARAF SAT1 SATB1 SC5D SCAMP2 SCAND1 SCARB2 SCIMP SDC1 SDCBP SDF2L1 SDF4 SDHB SEC11A SEC11C SEC13 SEC14L1 SEC24A SEC24D SEC31A SEC61A1 SEC61B SEC61G SEC62 SEC63 SEL1L SEL1L3 SELENOH SELENOK SELENOM SELENOS SELENOT SELL SELPLG SEMA4A SEMA4B SERBP1 SERF2 SERP1 SERPINB9 SERTAD1 SERTAD3 SESN1 SESN3 SESTD1 SET SETDB2 SF1 SF3A1 SF3B2 SF3B5 SFPQ SFXN1 SGK1 SH3BGRL3 SH3BP5 SHCBP1 SHMT1 SHMT2 SIAH2 SIDT1 SIL1 SIVA1 SKA2 SKAP1 SKIL SLAMF1 SLAMF7 SLC16A3 SLC25A11 SLC25A3 SLC25A39 SLC25A4 SLC25A45 SLC25A5 SLC25A6 SLC2A3 SLC2A5 SLC35B1 SLC38A1 SLC38A10 SLC38A2 SLC38A5 SLC39A7 SLC43A3 SLC44A1 SLC44A2 SLC7A5 SLIRP SLX9 SMAP2 SMARCB1 SMC1A SMC2 SMC4 SMC6 SMCHD1 SMIM14 SNAI1 SND1 SNF8 SNN SNRNP25 SNRPA SNRPB SNRPC SNRPD1 SNRPD2 SNRPD3 SNRPE SNRPF SNRPG SNU13 SNX2 SNX22 SNX29 SNX3 SNX9 SOCS1 SOCS3 SOD1 SP100 SP110 SP140 SPAG4 SPAG5 SPATS2 SPC25 SPCS1 SPCS2 SPCS3 SPI1 SPIB SPINK2 SPN SPTBN1 SPTSSA SQSTM1 SRA1 SRGN SRM SRP14 SRP19 SRP72 SRPRA SRPRB SRSF2 SRSF5 SRSF7 SRSF9 SSBP2 SSH2 SSNA1 SSR1 SSR2 SSR3 SSR4 SSRP1 ST6GALNAC4 STAG3 STAP1 STAT6 STK17A STK4 STMN1 STOML2 STRAP STT3A STT3B STX11 STX7 SUB1 SUCLG1 SUMO1 SUMO2 SURF4 SYAP1 SYK SYNE2 SYNGR2 SYPL1 SYS1 SYTL3 TAF10 TAF15 TAF4B TAF9 TAGAP TAGLN2 TALDO1 TAMALIN TAOK3 TAP1 TAPBPL TARS1 TARS3 TASL TBC1D10C TBCA TCEA1 TCF19 TCF4 TCL1A TECR TENT5C TFDP1 TGIF1 THAP2 THEMIS2 THOC3 TIA1 TIMCC TIMELESS TIMM10 TIMM13 TIMM17A TIMM17B TIMM8B TK1 TKT TLE4 TLE5 TLR10 TM9SF2 TM9SF3 TMA7 TMBIM6 TMED10 TMED2 TMED3 TMED9 TMEM106C TMEM107 TMEM123 TMEM140 TMEM147 TMEM154 TMEM156 TMEM160 TMEM167A TMEM179B TMEM183A TMEM184B TMEM208 TMEM214 TMEM256 TMEM258 TMEM59 TMEM97 TMPO TMSB10 TMSB4X TMT1A TMX4 TNF TNFAIP3 TNFAIP8 TNFRSF13B TNFRSF13C TNFRSF17 TNFRSF18 TNFRSF1B TNFSF9 TOB1 TOB2 TOMM22 TOMM40 TOMM5 TOP1 TOP2A TOPBP1 TOR3A TP53INP1 TPD52 TPGS2 TPI1 TPST2 TPX2 TRABD TRAF3IP3 TRAM1 TRAM2 TRAP1 TRAPPC1 TRAPPC2L TRAPPC3 TRAPPC5 TRIB1 TRIM22 TRIM38 TRIM56 TRIP13 TRMT1L TROAP TSC22D2 TSC22D3 TSPAN13 TSPAN3 TSPYL1 TSTD1 TTC14 TTN TUBA1A TUBA1B TUBA1C TUBA4A TUBB TUBB2A TUBB4B TUBG1 TUFM TXN TXN2 TXNDC11 TXNDC15 TXNDC17 TXNDC5 TXNIP TXNL1 TXNL4A TYMS UAP1 UBA5 UBB UBC UBE2B UBE2C UBE2E3 UBE2G1 UBE2I UBE2J1 UBE2L3 UBE2M UBE2N UBE2S UBE2T UBL5 UBXN4 UCHL5 UCK2 UCP2 UFD1 UFM1 UHRF1 UQCC2 UQCR10 UQCR11 UQCRC1 UQCRFS1 UQCRH UQCRQ USO1 USP36 USP48 VAMP8 VAV3 VDAC1 VDAC2 VDAC3 VIM VMA21 VOPP1 VPREB3 VPS25 VPS37B VSIR WARS1 WDR45 WDR5 WDR83OS WEE1 WIPF1 WIPI1 WNT10A WSB1 XAF1 XBP1 XRCC5 YARS1 YBX1 YBX3 YIF1A YIF1B YIPF2 YIPF3 YPEL5 YWHAE YWHAH YWHAQ YWHAZ ZBP1 ZBTB38 ZBTB7A ZC3H12A ZC3HAV1 ZCCHC7 ZDHHC12 ZDHHC21 ZEB2 ZFAND5 ZFP36 ZFP36L1 ZFP36L2 ZNF107 ZNF215 ZNF296 ZNF302 ZNF318 ZNF331 ZNF493 ZNF593 ZNF706 ZNG1A ZNG1B ZNG1E ZNHIT1 ZNRD2 ZNRF3 ZRANB2 ZWINT

Column: 13059_2020_2210_MOESM5_ESM.xlsx-Table_S30-Unnamed_6
Genes (493): A2M ACTB ACTG1 ACTR3 ADGRE5 ADIRF AGR2 AHSP AICDA AIF1 AKR1B1 ALG5 ALOX5AP ANAPC11 ANKRD28 ANKRD37 ANPEP ANXA1 APOC1 AREG ARHGDIB ARLN ARPC1B ATP5MC1 ATP5PF AZU1 B2M BACH1 BANK1 BASP1 BCAS2 BCL2A1 BEX3 BIRC3 BIRC5 BLVRB BPI BPIFB1 BPIFB2 BTG1 BTG2 C1QA C1QB C1R C1orf162 CACYBP CARD16 CBX3 CCDC80 CCL2 CCL3 CCL4 CCL4L2 CCL5 CCNB1 CCNB2 CCNC CCND2 CCR7 CD22 CD24 CD37 CD3D CD44 CD52 CD55 CD69 CD70 CD74 CD79A CD79B CDC20 CDK1 CDKN3 CENPN CENPW CFL1 CHI3L2 CIBAR2 CITED2 CKS1B CKS2 CLC CLEC2B CLU CORO1A COXFA4L3 CREM CRHBP CRYAB CST3 CST7 CSTA CTSB CTSG CTSL CXCL8 CXCR4 CXCR5 CYP11B1 CYP21A2 CYSTM1 DCN DDIT4 DDOST DDX17 DDX3Y DEK DERL2 DHFR DNAJA1 DNAJB1 DPEP1 DUSP1 DUSP2 DUT EEF1A1 EGR1 EHD1 EIF1AY EIF2S2 EIF4A3 EIF4E ELF3 ELL2 EMP1 ENO1 EPCAM EPHX1 ERGIC2 ERLEC1 EXOSC8 EZR FABP1 FAM3D FBLN1 FCER1G FCGR3A FCMR FCN1 FCN3 FDX1 FEN1 FKBP11 FOS FOSB FTH1 FTL FXYD3 FXYD5 G0S2 GABARAPL1 GADD45B GAPDH GGH GLA GLRX GNA13 GNAS GNLY GPR183 GPX2 GPX3 GPX4 GSN GSTA1 GZMA H1-2 H2AC6 H2AZ1 H2AZ2 H2BC18 H2BC5 H3-3B H4C3 HBD HBM HCST HDLBP HLA-A HLA-DMA HLA-DMB HLA-DPA1 HLA-DPB1 HLA-DQA1 HLA-DQA2 HLA-DQB1 HLA-DRA HLA-DRB1 HLA-DRB5 HM13 HMGA1 HMGB1 HMGB2 HMGB3 HMGN1 HMGN2 HNRNPH1 HSD3B2 HSP90AA1 HSP90AB1 HSP90B1 HSPA1A HSPA1B HSPA5 HSPA6 HSPA8 HSPB1 HSPD1 HSPE1 HSPH1 ID2 IER2 IFI27 IFITM1 IFITM2 IFITM3 IGLL1 IGLL5 IL16 IL1B IL32 IL6ST INSIG1 IRAG2 IRF8 ISG15 ISG20 JCHAIN JSRP1 JUN JUNB JUND KCNN3 KLF6 KLRB1 KPNA2 KRT14 KRT15 KRT18 KRT19 KRT5 LAPTM5 LCP1 LGALS3 LGALS4 LGALSL LIMD2 LMAN1 LMNA LSM3 LST1 LTB LTF LY6E LY86 LYZ MAD2L1 MAN1A1 MANF MAP1LC3B MCL1 MCM7 MFAP4 MFAP5 MGST1 MNDA MPO MRPL22 MRPL33 MRPL51 MS4A1 MS4A3 MS4A6A MS4A7 MT-ATP6 MT-ATP8 MT-CO1 MT-CO2 MT-CO3 MT-CYB MT-ND1 MT-ND2 MT-ND3 MT-ND4 MYC MYDGF MYL12A MYL9 MZB1 NAMPT NAP1L1 NDUFAF6 NEIL1 NFKB1 NFKBIA NFKBID NKG7 NME1 NR4A1 NR4A2 NR4A3 NUCB2 NUPR1 NUSAP1 OSTC PABPC1 PABPC4 PADI4 PAX5 PBK PCLAF PDE4B PDIA6 PEBP1 PECAM1 PELI1 PFKFB3 PFN1 PGLYRP1 PIGR PIM2 PLAAT2 PLAAT4 PLAC8 PLPP5 POU2F2 PPIA PPIB PPP1R14A PPP1R15A PRDX4 PRTN3 PSAT1 PSME2 PTGDS PTMA PTP4A1 PTPN6 PTTG1 RAB30 RACK1 RAN RANBP1 RAPGEF1 RARRES2 RASGRP2 RBP1 RETN RFC3 RGS1 RGS13 RGS16 RGS2 RNASE2 RPL10 RPL11 RPL13 RPL13A RPL15 RPL21 RPL22 RPL23A RPL26 RPL27A RPL30 RPL31 RPL32 RPL34 RPL35A RPL36 RPL36A RPL37 RPL37A RPL39 RPL7 RPL8 RPLP1 RPLP2 RPN1 RPN2 RPS10 RPS12 RPS14 RPS15A RPS18 RPS19 RPS23 RPS25 RPS27 RPS27A RPS29 RPS3 RPS3A RPS4Y1 RPS6 RRM2 RTN4 RUBCNL S100A10 S100A11 S100A4 S100A6 S100A8 S100A9 S100P SAMSN1 SAR1B SAT1 SEC11C SEC24A SEC61A1 SEC61G SEL1L SELENBP1 SELENOM SELENOS SELL SERPINA1 SERPINA5 SERPINA9 SERPINH1 SFPQ SHCBP1 SLAMF1 SLC38A2 SLC38A5 SMCHD1 SOD2 SOX4 SPAG4 SPARC SPCS2 SPCS3 SPIB SPINK2 SSR1 SSR3 SSR4 STAP1 STAR STMN1 STT3A SUB1 SWAP70 SYNGR2 SYVN1 TCL1A TCOF1 TFF3 THAP2 TIMP1 TIMP3 TK1 TM4SF1 TMBIM6 TMED2 TMEM123 TMEM140 TMSB10 TMSB4X TNFAIP3 TNFRSF17 TPD52L1 TPI1 TPM4 TRAM1 TRIB1 TSC22D3 TSPAN8 TSPO TUBA1A TUBA1B TUBB TXNIP TYROBP UBB UBC UBE2C UBE2J1 UBE2T UCP2 VIM VPREB1 WARS1 WSB1 XBP1 ZFAND2A ZFP36 ZFP36L1 ZFP36L2 ZG16B ZWINT

Column: 13059_2020_2210_MOESM4_ESM.xlsx-Table_S22-Unnamed_6
Caption: We identified a total of 20,03**4**  Additional file 4: Table S21. Distribution of major cell types in each organ, related to Fig. 2. Table S22. List of marker information (top 50) for each subpopulation of CD4+ T cells, related to Fig. 2. Table S23. List of marker information (top 50) for each subpopulation of CD8+ T cells, related to Fig. 2. Table S24. List of TFs information for each subpopulation of CD4+ T cell, related to Fig. 2. Table S25. List of TFs information for each subpopulation of CD8+ T cells, related to Fig. 2. Table S26. Detailed information of CD4+ TCR repertoire, related to Fig. 2. Table S27. Detailed information of CD8+ TCR repertoire, related to Fig. 2
Genes (389): ABI3 ACTB ACTG1 ADD3 ADGRE5 ADGRG1 ADTRP AHNAK AHSA1 AIF1 AKAP13 ALG13 ALOX5AP ANKRD28 ANXA1 ANXA2 ANXA2R ANXA5 AP3M2 APOBEC3G AQP3 AREG ARHGAP15 ARHGEF7 ARID5B ARL4D ARMH1 ARPC1B ATF3 ATM BATF BAX BCL11B BCL6 BHLHE40 BRD2 BTG1 BTG2 BTG3 C12orf75 C1orf162 CACYBP CALM2 CAPG CCL20 CCL3 CCL4 CCL4L2 CCL5 CCNH CCR2 CCR4 CCR6 CCR7 CD2 CD27 CD28 CD40LG CD52 CD55 CD69 CD7 CD74 CD96 CDC25B CDK2AP2 CDKN1A CDKN1B CEBPD CEMIP2 CHMP1B CHORDC1 CISH CITED2 CKLF CKS2 CLIC1 CNN2 CORO1A COTL1 CREM CRIP1 CRTAM CST7 CTLA4 CTSC CTSW CX3CR1 CXCR3 CXCR4 CXCR6 CYCS DCXR DDIT4 DGKA DNAJA1 DNAJB1 DNAJB4 DPP4 DUSP1 DUSP16 DUSP2 DUSP4 DYNLT1 EEF1B2 EFHD2 EGR1 ELF1 ELL2 EMD EMP3 ERN1 EZR FAAH2 FAM177A1 FCGR3A FGFBP2 FKBP4 FLNA FOS FOSB FOXP3 FRMD4B FTH1 FTL FUS FYN G3BP2 GADD45B GADD45G GAPDH GBP1 GBP5 GIMAP1 GIMAP4 GIMAP5 GIMAP7 GK GNA15 GNG2 GNLY GPCPD1 GPR171 GPR183 GSTK1 GZMA GZMB GZMH GZMK H2AX H2AZ1 H3-3B HCST HEXIM1 HIF1A HLA-A HLA-DPA1 HLA-DPB1 HLA-DRA HLA-DRB1 HLA-DRB5 HLA-F HOPX HSP90AA1 HSP90AB1 HSPA1A HSPA1B HSPA6 HSPA8 HSPB1 HSPD1 HSPE1 HSPH1 ICOS ID2 IER2 IER3 IFITM2 IFNG IFNGR1 IL2 IL2RA IL2RG IL32 IL6ST IL7R INPP4B INSIG1 ISG20 ITGA1 ITGA4 ITGA6 ITGAE ITGB1 ITGB2 JCHAIN JUN JUNB JUND KLF10 KLF2 KLF3 KLF6 KLRB1 KLRD1 KLRF1 KLRG1 LAG3 LBH LDHB LDLRAD4 LDLRAP1 LEF1 LEPROTL1 LGALS1 LIMD2 LIME1 LIMS1 LMNA LPAR6 LTB LY6E MAF MAL MAT2A MCL1 METTL8 MRPL18 MSL3 MT-ATP8 MT1E MT1F MT1G MT1X MT2A MYADM MYBL1 MYC NAMPT NEU1 NFKBIA NFKBIZ NKG7 NOSIP NPDC1 NR4A1 NR4A2 NUDC OSTF1 OXNAD1 P2RY10 PBX4 PBXIP1 PCED1B PDCL3 PDE4B PDE4D PDK1 PELI1 PFKFB3 PHLDA1 PHTF2 PIK3IP1 PIM1 PLEK PLP2 PNISR PNRC1 PPP1CA PPP1CB PPP1R10 PPP1R15A PRDM1 PRF1 PRMT2 PRMT9 PRR4 PSMB10 PSMB9 PSME1 PSME2 PTGER4 PTPRC RBM38 RCSD1 RELB RGCC RGS1 RGS2 RHOH RILPL2 RIPOR2 RNF138 RNF19A RORA RPL22 RPL36A RPS29 RSRP1 S100A10 S100A11 S100A4 S100A6 S100A8 S1PR1 SAMD3 SAMHD1 SAMSN1 SAT1 SC5D SCML1 SDCBP SELENOK SELL SELPLG SERTAD1 SESN3 SH2D2A SH3BGRL3 SIT1 SLC2A3 SLC30A1 SLC38A2 SMCHD1 SOCS1 SOCS3 SPOCK2 SQSTM1 SRGN SRSF2 STAT1 STAT3 STAT4 STIP1 STMN1 SULT1B1 SYTL1 SYTL3 TAF4B TAGLN2 TBC1D10C TBC1D4 TCF7 TGIF1 TIGIT TLE5 TMIGD2 TNF TNFAIP3 TNFRSF1B TNFRSF4 TNFSF10 TOX2 TPI1 TRABD2A TRADD TRAF3IP3 TRAT1 TSC22D3 TSHZ2 TSPYL2 TTC14 TUBA1B TUBA1C TUBB TUBB2A TUBB4B TXNIP TYROBP UBB UBC UBE2S UCP2 UGP2 USP36 VIM VPS37B WDR74 XCL2 YPEL5 ZC3H12A ZC3HAV1 ZEB2 ZFAND2A ZFP36 ZFP36L1 ZFP36L2 ZNF331 ZRANB2

Column: 13059_2020_2210_MOESM4_ESM.xlsx-Table_S23-Unnamed_6
Genes (544): ABI3 ABLIM1 ACTN1 ADGRE5 ADGRG1 AIF1 ALOX5AP AMD1 ANK3 ANKRD28 ANXA1 AOAH APMAP APOBEC3G AQP3 AREG ARHGEF7 ARID5B ARMH1 ARRDC2 ATAD2 ATF3 ATF7IP ATM BACH2 BATF BBC3 BCL2 BCL2A1 BCL3 BEX3 BHLHE40 BIRC3 BIRC5 BPGM BRD2 BTG1 BTG2 C12orf75 C1orf21 CACYBP CAPG CBX4 CCL20 CCL3 CCL3L3 CCL4 CCL4L2 CCL5 CCND2 CCNH CCR6 CCR7 CCR9 CD160 CD226 CD247 CD248 CD27 CD28 CD300A CD3G CD40LG CD52 CD55 CD69 CD7 CD74 CD83 CD8A CD8B CDK1 CDKN1A CDKN2D CDT1 CEBPD CEMIP2 CENPF CENPK CENPM CENPU CHN1 CHORDC1 CISH CITED2 CKLF CKS1B CKS2 CLDND1 CLSPN CMC1 CNOT6L COTL1 CRACDL CREM CRIP1 CRTAM CSKMT CST7 CTLA4 CTSC CTSW CX3CR1 CXCL13 CXCR3 CXCR4 CXCR6 CYTIP DCXR DDIT3 DDIT4 DDX24 DDX3X DEFA3 DEK DENND2D DHFR DNAJA1 DNAJB1 DPP4 DTHD1 DUSP1 DUSP2 DUSP4 DUT DYNLL1 EEF1B2 EEF1G EFHD2 EGR1 EIF3E ELF1 ENC1 ENTPD1 EOMES ERF EVL EZH2 EZR F2R FAAH2 FABP5 FAM177A1 FCGR3A FCMR FCRL6 FDFT1 FEZ1 FGFBP2 FGR FKBP5 FLNA FOS FOSB FOXP1 FTH1 FTL FUS GABARAPL1 GADD45B GADD45G GAPDH GBP5 GFPT2 GIMAP1 GIMAP4 GIMAP5 GIMAP7 GNLY GPR15 GPR171 GPR183 GPR34 GPR65 GPRIN3 GSK3B GSPT1 GSTP1 GZMA GZMB GZMH GZMK GZMM H2AC6 H2AX H2AZ1 H2AZ2 H2BC18 H3-3B H3C1 H4C3 HERPUD1 HEXIM1 HLA-A HLA-DPA1 HLA-DPB1 HLA-DQA1 HLA-DQB1 HLA-DRA HLA-DRB1 HLA-DRB5 HLA-E HLA-F HMGB1 HMGB2 HMGCS1 HMGN2 HNRNPA2B1 HNRNPLL HOPX HPGD HSP90AA1 HSP90AB1 HSPA1A HSPA1B HSPA2 HSPA6 HSPA8 HSPB1 HSPE1 HSPH1 ICAM1 ID2 ID3 IER2 IER3 IFITM2 IFITM3 IFNG IFNGR1 IFRD1 IL10 IL12RB2 IL16 IL17A IL2 IL23R IL32 IL4I1 IL6ST IL7R INPP4B INTS6 IRF1 IRF4 ISG15 ISG20 ITGA1 ITGA6 ITGAE ITGB1 ITGB2 ITK JCHAIN JMY JUN JUNB JUND KDM6B KIR2DL4 KLF10 KLF2 KLF3 KLF6 KLRB1 KLRC1 KLRC2 KLRC3 KLRD1 KLRF1 KLRG1 LAYN LBH LCP1 LDHB LDLR LDLRAD4 LDLRAP1 LEF1 LEPROTL1 LGALS1 LGALS3 LIMD2 LIMS1 LITAF LMNA LMNB1 LNPEP LST1 LTB LYAR LYST LZTFL1 MACF1 MAD2L1 MAL MAP1LC3B MCL1 MCM3 MCM5 MCM7 MCOLN2 MCUB MED29 MGAT4A MID1IP1 MIDN MKI67 MOB4 MSL3 MSMO1 MT-ND2 MT1E MT1F MT1X MT2A MXD1 MYADM MYC MYLIP NABP1 NACA NASP NCF1 NCR3 NDFIP1 NDUFS5 NELL2 NEU1 NFE2L2 NFKB1 NFKB2 NFKBIA NFKBIZ NIBAN1 NINJ1 NKG7 NOSIP NPM1 NR3C1 NR4A1 NR4A2 NR4A3 NUSAP1 NXT1 ODF2L OSTF1 OXNAD1 P2RY8 PABPC1 PBX4 PCED1B PCLAF PCNA PDCD1 PDCL3 PDE4A PDE4B PDE4D PDK1 PERP PGK1 PHLDA1 PIK3IP1 PIK3R1 PIK3R3 PIM1 PKMYT1 PLAAT4 PLAC8 PLEK PNISR POLR2A POLR2L PPP1R10 PRDM1 PRDX2 PRF1 PRMT2 PRR4 PRSS23 PSMB10 PSMB9 PTGER4 PTMA PTPRCAP PYHIN1 RAB29 RANBP1 RBPJ RCSD1 REL RELB RGCC RGS1 RIPOR2 RNF19A RNF213 RORA RPL11 RPL12 RPL13 RPL18 RPL18A RPL21 RPL22 RPL29 RPL30 RPL32 RPL34 RPL36 RPL36A RPL37 RPL5 RPL7 RPL9 RPLP0 RPLP1 RPS12 RPS13 RPS14 RPS21 RPS23 RPS24 RPS29 RPS3A RPS5 RPS6 RPS8 RRM2 RSRP1 RUNX3 S100A4 S100A6 S100A8 S100B S1PR1 S1PR5 SAMD3 SAMSN1 SAT1 SATB1 SCML1 SELENOK SELL SERPINB9 SERTAD1 SERTAD3 SESN1 SGK1 SH2D1A SH2D2A SIRPG SIT1 SLAMF1 SLBP SLC16A3 SLC20A1 SLC38A2 SLC4A10 SLC5A3 SLC7A5 SLFN11 SMC4 SMIM3 SOCS1 SPOCK2 SPON2 SPRY1 SQLE SQSTM1 SRGN SRSF7 STARD3NL STAT1 STMN1 SYNE1 SYTL3 TAF4B TAGLN2 TAMALIN TBX21 TC2N TCF19 TCF7 TENT5C TERF2IP TGIF1 THBS1 TIFA TIGIT TK1 TLE4 TMEM106C TMEM123 TMIGD2 TMPO TNF TNFAIP3 TNFRSF25 TNFSF9 TNS3 TOB1 TOP2A TOX2 TPI1 TPX2 TRABD2A TRAF3IP3 TRAT1 TSC22D3 TTC39C TUBA1A TUBA1B TUBA1C TUBA4A TUBB TUBB2A TUBB4B TXK TXNIP TYMS TYROBP UBC UBE2C UBE2S UHRF1 USP1 USP36 VIM XCL1 XCL2 YBX3 YPEL5 ZBTB38 ZC3H12A ZEB2 ZFAND2A ZFP36 ZFP36L1 ZFP36L2 ZNF331 ZNF683 ZWINT

Column: 13059_2020_2210_MOESM7_ESM.xlsx-Table_S37-Unnamed_6
Caption: We obtained a total of 1**7**  Additional file 7: Table S35. List of marker information for epithelial cells of each organ in AHCA dataset, related to Fig. 5. Table S36. Cell counts in each organ for each cluster indicated in Fig. 5c in AHCA dataset. Table S37. List of marker information (top 50) of each subpopulation of epithelial cells in AHCA dataset, related to Fig. 5. Table S38. Marker genes and related references for HCL epithelial cells. Table S39. Cell counts in each organ for each cluster indicated in Figure S18E in HCL dataset. Table S40. List of marker information (top 50) of each subpopulation of epithelial cells in HCL dataset, related to Fig. 5. Table S41. List of TFs information for each subpopulation of epithelial cells in AHCA dataset, related to Fig. 5. Table S42. List of TFs information for each subpopulation of epithelial cells in HCL dataset, related to Fig. 5
Genes (919): A2ML1 ABCA13 ABCC3 ABCG5 ABLIM1 ACAA2 ACADVL ACE ACSL5 ADD3 ADGRG4 ADGRL3 ADH1C ADH7 ADI1 ADIRF ADM ADSS2 AGPAT2 AGR2 AGR3 AGT AHNAK2 AKAP7 AKR1B10 AKR1C1 AKR1C2 AKR1C3 AKR7A3 ALB ALCAM ALDH1A1 ALDH3A2 ALDOB ALOX5 ALOX5AP ALPI AMBP ANGPTL4 ANKRD36C ANKRD37 ANLN ANPEP ANXA1 ANXA10 ANXA2 ANXA4 ANXA5 AOC1 AOPEP APCS APOA1 APOA4 APOB APOC1 APOC3 APOE APP AQP10 AQP3 AQP5 ARL14 ARL6IP1 ASPM ASS1 ATF7IP2 ATG16L2 ATOX1 ATP1A1 ATP1B1 ATP1B3 ATP2A3 ATP2B4 ATP5F1C ATP5MC3 ATP5ME ATP5PB AVIL AZGP1 B3GNT7 B4GALNT3 B4GALNT4 BAG3 BAMBI BARX2 BBLN BCAM BCAS1 BEST2 BEST4 BGN BHLHE40 BIRC5 BMX BPIFA1 BPIFB1 BST2 BTBD16 BTG1 C11orf86 C12orf75 C3 C6orf58 C6orf62 CA1 CA2 CA7 CALD1 CALML3 CALML5 CAPN8 CAPS CARD18 CASP1 CAV1 CAVIN1 CCDC3 CCL2 CCL20 CCL25 CCL27 CCN1 CCN2 CCNA2 CCNB1 CCND1 CCND2 CCSER1 CD164 CD24 CD36 CD46 CD59 CD74 CD9 CDC20 CDC42EP5 CDHR1 CDHR2 CDHR5 CDK1 CDK18 CDSN CDX1 CEACAM5 CEACAM6 CEBPA CEBPD CEMIP CENPF CENPW CES2 CFD CFTR CH25H CHGA CHI3L1 CHL1 CHP2 CHPT1 CHST9 CIART CIDEB CIDEC CISD3 CITED2 CKAP2 CKB CKS1B CKS2 CLCA1 CLCA2 CLCA4 CLDN1 CLDN10 CLDN15 CLDN18 CLDN3 CLDN4 CLEC2A CLEC2B CLIC3 CLMB CLU CMBL CNFN CNIH1 CNN3 COL17A1 COL7A1 COTL1 COX7A1 COXFA4L2 COXFA4L3 CPA2 CPS1 CRABP2 CREB3L3 CRIM1 CRIP1 CRISP3 CRNN CRP CRTAC1 CRYAB CSKMT CSN3 CSRP1 CSRP2 CST1 CST3 CSTA CSTB CTNNAL1 CTNNBIP1 CTSB CTSC CTSD CTSE CTSH CXCL1 CXCL14 CXCL17 CXCL2 CXCL3 CXCL6 CXCL8 CYB5A CYBA CYLD CYP1A1 CYP1B1 CYP2C9 CYP3A4 CYP3A5 CYP4B1 CYSRT1 CYSTM1 DALRD3 DAPL1 DBI DCD DCDC2 DCLK2 DCN DDIT3 DDIT4 DEFB1 DEGS1 DGAT1 DHRS11 DHRS2 DIO2 DKK1 DLK2 DLL4 DMBT1 DMKN DNAJA1 DNAJB1 DPEP1 DSC1 DSC2 DSC3 DSG1 DSG3 DSP DST DUSP1 DUSP2 DUSP23 DUT DYNLL1 EDF1 EEF1G EFNA1 EGFR EGR1 EGR2 EIF3E EIF4EBP1 ELF3 ELOVL4 EMP1 EMP2 EMP3 EN1 ENPP7 EPAS1 EPCAM EPHB6 ERN2 ETHE1 F3 FABP1 FABP2 FABP4 FABP5 FADS3 FAM13A FAM3B FAM3D FBP1 FBXW7 FCGBP FCGRT FDCSP FGA FGF19 FGF7 FGFBP1 FGFR3 FGG FLG FN1 FOLH1 FOS FOSB FOXC1 FRZB FSCN1 FST FTH1 FTL FUOM FUS FXYD2 FYB1 GABRP GADD45B GADD45G GAL GALE GAN GATA2 GATA3 GBP6 GC GCH1 GDA GDF15 GEM GJA1 GJB2 GJB6 GK GKN1 GKN2 GLRX GLTP GLUD1 GLUL GNAT3 GNG13 GPNMB GPR15LG GPR160 GPX2 GPX4 GRK5 GSN GSTA1 GSTA2 GSTM4 GSTP1 GUCA2A GUCA2B H2AC11 H2AC17 H2AZ1 H2AZ2 H2BC3 H2BC9 H3C3 H4C3 HCAR3 HCK HEBP1 HEPACAM2 HES1 HES4 HES6 HEXIM1 HKDC1 HLA-DRA HMGB1 HMGB2 HMGN2 HMGN3 HMMR HNRNPA1 HNRNPH1 HOPX HP HPGD HPGDS HSD11B2 HSD17B13 HSPA1A HSPA1B HSPA2 HSPA5 HSPB1 HSPD1 HSPE1 HTR3E ID1 ID3 ID4 IER3 IER5L IFI27 IFI6 IFITM1 IFITM2 IFITM3 IGFBP2 IGFBP3 IGFBP4 IGFBP5 IGFBP6 IGFBP7 IL17RB IL18 IL1R2 IL1RN IL32 IL33 INTS6 IRAG2 ITLN1 ITM2C ITPR2 JCHAIN JUN JUNB KCNK7 KHK KIF20B KLF10 KLF2 KLF6 KLK1 KLK7 KLK8 KMT2C KPLCE KRT1 KRT10 KRT13 KRT14 KRT15 KRT16 KRT17 KRT18 KRT19 KRT2 KRT20 KRT23 KRT4 KRT5 KRT6A KRT6B KRT6C KRT7 KRT72 KRT77 KRT8 KRTDAP LAMB3 LAMB4 LAMTOR4 LBH LCN2 LDHB LEFTY1 LGALS1 LGALS2 LGALS3 LGALS4 LGALS7 LGALS7B LGALS9B LGALS9C LGALSL LIPH LONRF1 LPAR6 LRRC26 LSM5 LTF LUC7L3 LY6D LY6E LY6G6C LY6H LYNX1 LYPD3 LYZ MACF1 MAFB MAL MAL2 MAP3K8 MARCKSL1 MATK MDK MEF2A MELTF MGP MGST1 MIA MKI67 MLEC MLPH MME MMP1 MMP10 MMP7 MOXD1 MPZL2 MRPL41 MS4A8 MSMB MT-CO1 MT-CO2 MT-CO3 MT-ND2 MT-ND3 MT1E MT1F MT1G MT1H MT1X MT2A MTTP MUC1 MUC12 MUC13 MUC16 MUC17 MUC20 MUC3A MUC4 MUC5AC MUC5B MUC6 MUC7 MUCL1 MUCL3 MXD1 MYADM MYC MYCBP2 MYO15B MYO1A MYO1B NANS NARF NBPF14 NBPF19 NBPF26 NCOA7 NDRG2 NEB NEURL1 NFIB NFKBIZ NME2 NMU NPC1L1 NPDC1 NPM1 NPNT NPPC NQO1 NR4A2 NRARP NRN1 NSG1 NTS NUCKS1 NUPR1 NUSAP1 NXF1 ODAM OLFM4 ONECUT2 PAH PALMD PAX9 PBXIP1 PCF11 PCK1 PCK2 PCLAF PCMTD1 PCP4L1 PCSK1N PDCD4 PDIA4 PDK4 PDLIM1 PDLIM3 PDLIM4 PDZK1IP1 PEBP1 PERP PGA3 PGC PGD PHGDH PHGR1 PHLDA1 PI3 PIGR PIK3CG PIK3R3 PIP PITX1 PKM PKP1 PLA2G2A PLA2R1 PLAT PLAUR PLCG2 PLIN2 PLK2 PLS1 PLSCR1 PLXNB2 PNLIPRP3 PNRC1 POF1B POLR2A POSTN POU2F3 PPARG PPP1R10 PPP1R1B PRAC1 PRAP1 PRB1 PRB3 PRC1 PRH2 PRNP PRR13 PRR4 PRSS23 PSCA PSTPIP2 PTGS1 PTMA PTMS PTN PTPN18 PTPRZ1 PTTG1 QSOX1 RAB30 RAN RANBP1 RAP2B RARRES1 RARRES2 RASD1 RASEF RBM3 RBP1 RBP2 RBP4 REEP6 REG1A REG4 REP15 RGCC RGS13 RHCG RHOB RHOV RNASE1 ROPN1B RORA RPL10A RPL13 RPL14 RPL18A RPL26 RPL3 RPL32 RPL37A RPLP0 RPLP1 RPS12 RPS15A RPS16 RPS17 RPS18 RPS19 RPS2 RPS21 RPS27A RPS3 RPS3A RPS4X RPS5 RPS6 RPS7 RPS8 RPSA RRAD RRM2 RTN4 S100A1 S100A10 S100A11 S100A14 S100A16 S100A2 S100A4 S100A6 S100A8 S100A9 S100P SAA1 SAA2 SAT1 SAT2 SBSN SCEL SCGB1A1 SCGB1D2 SCGB2A1 SCGB2A2 SCGB3A1 SCGB3A2 SELENOM SELENOP SELENOW SEMA3B SEMA3C SERHL2 SERINC2 SERPINA1 SERPINA12 SERPINA3 SERPINA5 SERPINB1 SERPINB11 SERPINB13 SERPINB2 SERPINB3 SERPINB4 SERPINB6 SERPINB7 SERPINE2 SERPINF1 SERPING1 SERTAD4 SESN3 SFN SFRP1 SFTA2 SGSM3 SH2D6 SH2D7 SH3BGRL3 SHROOM1 SI SLC12A2 SLC13A2 SLC14A1 SLC15A1 SLC19A2 SLC26A3 SLC34A2 SLC38A2 SLC39A4 SLC3A2 SLC46A1 SLC4A4 SLC5A1 SLC5A5 SLC6A14 SLC6A19 SLC7A1 SLC7A5 SLPI SLURP1 SMC4 SMG1 SMIM22 SMIM24 SNCG SNORC SOCS3 SOD2 SORBS2 SOSTDC1 SOX15 SOX2 SOX4 SOX9 SPDEF SPIB SPINK1 SPINK4 SPINK5 SPP1 SPRR1B SPRR2A SPRR3 SPTSSB SQSTM1 SRI SRSF7 SSR4 ST6GALNAC1 STARD10 STATH STING1 STK17A STMN1 SULT1B1 SULT1C2 SULT2A1 SULT2B1 SYT8 SYTL2 TACSTD2 TAMALIN TCEAL4 TCN1 TESC TFAP2B TFCP2L1 TFF1 TFF2 TFF3 TFRC TGFBI TGIF1 THBD THEM5 THSD4 TIMP1 TKT TM4SF1 TM4SF20 TM4SF4 TM4SF5 TMC5 TMEM176A TMEM176B TMEM45A TMSB10 TNC TNFAIP3 TNFRSF10D TNFRSF12A TNFRSF18 TNFRSF19 TNFRSF21 TNFSF15 TNS4 TOB1 TOP2A TP53AIP1 TP63 TPD52L1 TPM1 TPX2 TRIM29 TRPM5 TSC22D1 TSC22D3 TSHZ2 TSLP TSPAN1 TSPAN8 TSPO TTR TUBA1A TUBA1B TUBB TUBB2A TXN TXNIP TYMS UBD UBE2C UGDH UGT2B15 UPK1B UQCRQ VASN VILL VIM VIPR1 VMO1 VMP1 VSIG1 VSIG2 VTN WFDC2 WFDC5 XBP1 ZC3H12A ZFHX3 ZFP36L1 ZFP36L2 ZG16 ZG16B ZNF207 ZNF217 ZNF503 ZWINT
